Paper: PMC9362915 (part 6 of 8)
Gene lists read by software from the paper's tables and supplementary files (Rummagene). Names were converted to human gene symbols, whatever the organism studied; row order is not kept.

Column: pone.0272017.s004.xlsx-Day4_-1_2_Top_I-PGLYRP2
Caption: them. A full list of genes for each path is provided in S3 and **S4**  Tables of genes in each path of the Adrb2-/- SMARTS model.(XLSX)  Click here for additional data file
Genes (2187): AAGAB, AAK1, AAMDC, ABCA7, ABCB6, ABCC1, ABCC10, ABCC5, ABCG1, ABHD1, ABHD11, ABHD15, ABHD16A, ABHD8, ABI1, ABI3, ABL1, ABLIM1, ABR, ABTB1, ABTB2, ABTB3, ACAD10, ACAD11, ACADSB, ACAP1, ACAP2, ACAT1, ACBD4, ACOT2, ACOX3, ACP3, ACP5, ACP6, ACRBP, ACSL1, ACSS1, ACSS2, ACTN2, ACYP1, ADAMTS10, ADAMTS6, ADAR, ADCK2, ADCK5, ADCY7, ADD1, ADD3, ADGRA3, ADGRB2, ADGRL1, ADI1, ADPGK, ADRB2, ADSS1, AEN, AFAP1, AFF3, AFF4, AGAP2, AGRN, AGTRAP, AHDC1, AIG1, AKAP11, AKAP12, AKAP8L, AKT1S1, AKT3, ALDH1B1, ALDH3B1, ALDH4A1, ALDH6A1, ALG1, ALG2, ALKBH1, ALKBH7, AMBRA1, AMPD3, ANAPC16, ANGPTL6, ANKHD1, ANKRD12, ANKRD13B, ANKRD13D, ANKRD23, ANKRD44, ANKRD55, ANKS1A, ANKS3, ANKZF1, ANPEP, ANTXR2, AOC2, AP3M2, AP5B1, AP5M1, AP5Z1, APBB1IP, APBB3, APC, APEX1, APOBEC1, APOE, APPL2, AQP3, AQP9, AR, ARAP1, ARAP2, ARAP3, ARC, AREL1, ARF3, ARF4, ARFGAP1, ARFRP1, ARHGAP12, ARHGAP15, ARHGAP23, ARHGAP25, ARHGAP27, ARHGAP30, ARHGAP35, ARHGAP4, ARHGAP45, ARHGAP9, ARHGEF1, ARHGEF11, ARHGEF18, ARHGEF2, ARHGEF3, ARHGEF4, ARID1A, ARID1B, ARID2, ARID3B, ARID4A, ARID5A, ARID5B, ARL10, ARL13B, ARL15, ARL2, ARL4C, ARL5C, ARMC6, ARMC8, ARSA, AS3MT, ASB13, ASB7, ASCC1, ASH1L, ASXL2, ATAD3A, ATF7, ATF7IP, ATG12, ATG14, ATG2A, ATG9A, ATIC, ATOSA, ATOSB, ATP10D, ATP11B, ATP23, ATP5MG, ATP6AP1, ATP8A1, ATP9A, ATRN, ATXN10, ATXN2, ATXN7, ATXN7L3B, AUH, AVPR2, AXIN2, B3GALNT2, B4GALNT1, B4GALT1, BACE1, BACH1, BAG3, BAHD1, BAMBI, BANK1, BANP, BAZ2B, BBC3, BBS2, BBS9, BBX, BCAS3, BCKDHA, BCKDHB, BCL11B, BCL2, BCL2L11, BCL6, BCL7A, BCL7B, BCL9L, BCOR, BCORL1, BDH1, BICRA, BIN1, BIN2, BIRC6, BLK, BLNK, BLOC1S1, BLOC1S5, BMAL1, BMF, BNIP3L, BOLL, BPGM, BPTF, BRAT1, BRD1, BRF1, BRI3BP, BRPF3, BRWD1, BSDC1, BST2, BTBD2, BTBD6, BTBD7, BTG1, BTG2, C12orf57, C1GALT1, CACFD1, CACNB1, CALCOCO1, CALHM6, CAMK1D, CAMKK1, CAMSAP1, CAMSAP2, CAMTA1, CAMTA2, CANT1, CARD11, CARD6, CARD9, CARNS1, CASD1, CASTOR2, CBARP, CBL, CBX2, CBX7, CBX8, CCDC117, CCDC125, CCDC137, CCDC142, CCDC166, CCDC88A, CCDC88C, CCDC90B, CCDC93, CCL22, CCM2, CCNJL, CCNL1, CCPG1, CCSAP, CD163, CD163L1, CD180, CD19, CD2, CD22, CD226, CD247, CD27, CD2AP, CD320, CD36, CD37, CD3D, CD3G, CD40LG, CD52, CD53, CD55, CD69, CD7, CD72, CD79A, CD79B, CD84, CD8A, CD8B, CD9, CD96, CDC14B, CDC42SE2, CDH24, CDK13, CDK19, CDK20, CDKN1B, CDO1, CDON, CDR2L, CDS2, CDYL2, CEBPB, CELSR1, CEP131, CEP164, CEP19, CEP350, CEP57L1, CEP68, CEP95, CEP97, CERK, CERS6, CFLAR, CFP, CHCHD10, CHCHD7, CHD3, CHD6, CHKB, CHMP1B, CHMP3, CHORDC1, CHPF2, CHRNA2, CHRNB1, CHRNB2, CHTF8, CHURC1, CIART, CIC, CIPC, CITED2, CKB, CKLF, CLCF1, CLCN2, CLCN3, CLCN7, CLEC2D, CLINT1, CLIP1, CLIP2, CLK1, CLK4, CLU, CLUH, CLYBL, CMC1, CNN2, CNNM2, CNNM3, CNOT12, CNP, CNPPD1, CNST, COA5, COA6, COASY, COL11A2, COL20A1, COL23A1, COLGALT1, COLQ, COMMD9, COX14, COX7A2L, CPM, CPNE1, CPQ, CRACR2A, CREB3L2, CREBBP, CREBL2, CREBRF, CREBZF, CRIM1, CRK, CRLF3, CROT, CRTC1, CRTC3, CRY2, CRYL1, CSF2RA, CSNK1E, CSNK1G1, CSNK1G2, CSRNP1, CSRNP2, CST3, CSTF2T, CTDSP2, CTNNBL1, CTNS, CTPS2, CTSA, CTSE, CTSG, CTSH, CTSO, CTSS, CTSW, CTTN, CTU1, CTXN1, CUL7, CXCR4, CXCR5, CYB561D1, CYB5A, CYB5R5, CYBB, CYP2S1, CYRIA, CYTH1, CYTH4, D2HGDH, DAND5, DAP, DBP, DCAF11, DCAF4, DCAF5, DCAF6, DCAF8, DCUN1D2, DCUN1D3, DDIT3, DDX17, DDX60, DEDD2, DEGS2, DENND1A, DENND1C, DENND4B, DENND4C, DENND6B, DET1, DEXI, DGCR6, DGKA, DGKD, DGKQ, DGUOK, DHX57, DHX58, DIDO1, DIP2B, DLG1, DMAC1, DMXL1, DNAH8, DNAJA3, DNAJA4, DNAJB1, DNAJB14, DNAJB2, DNAJB4, DNAJB5, DNAJB9, DNAJC16, DNAJC27, DNAJC28, DNAJC4, DNASE1, DNM2, DNMBP, DOCK2, DOK3, DOP1A, DOP1B, DPH1, DPH5, DPP4, DPY19L3, DRC9, DSE, DSTYK, DTNB, DTWD1, DTX1, DTX3L, DUSP1, DUSP2, DUSP28, DUSP6, DUSP7, DVL2, DYRK1A, DYRK1B, DYRK2, EAF2, EARS2, EDC3, EEF1A1, EEF1B2, EEF1G, EEF2K, EEIG1, EFR3A, EGFL8, EGLN2, EGR1, EGR2, EHD1, EHHADH, EID2, EID2B, EIF1, EIF1B, EIF3M, EIF4A2, EIF4E3, EIF4EBP3, EIPR1, ELF1, ELK1, ELK4, ELMO2, ELMOD3, ELOVL7, EMC10, EMC9, EMID1, EMILIN1, ENC1, ENDOV, ENO3, ENSA, ENTREP3, EOMES, EPB41, EPC1, EPDR1, EPG5, EPS15L1, ERCC8, ERF, ERP27, ESCO1, ESYT2, ETFBKMT, ETNK1, ETS1, ETS2, ETV3, EVA1B, EVI2B, EVI5L, EXOG, EXOSC5, EYA2, EZH1, F13A1, FAHD1, FAM117A, FAM117B, FAM120AOS, FAM120B, FAM13B, FAM168A, FAM174A, FAM174B, FAM193A, FAM193B, FAM219B, FAM220A, FAM222A, FAM3A, FAM53B, FAM53C, FAM78A, FAS, FASTKD5, FBF1, FBRS, FBXL12, FBXL20, FBXL4, FBXO10, FBXO17, FBXO27, FBXO28, FBXO32, FBXO46, FBXO9, FBXW4, FCER1G, FCGRT, FCHO2, FCHSD2, FCMR, FCSK, FDX2, FEM1A, FEZ2, FGD3, FGFRL1, FHIP1B, FHIT, FITM2, FKBP11, FLCN, FLI1, FLOT1, FLT3, FLT3LG, FMO5, FOCAD, FOSB, FOXD2, FOXJ2, FOXK1, FOXN3, FOXO1, FOXO3, FOXO4, FOXP1, FPGS, FRAT1, FRAT2, FRMD6, FRMD8, FRY, FRYL, FTO, FUBP1, FUNDC1, FXYD5, FYB1, FYCO1, FYN, FYTTD1, G0S2, GAA, GAB3, GABARAP, GABARAPL2, GABBR1, GADD45A, GALNT10, GALNT11, GALNT2, GALNT6, GANC, GATB, GATD1, GBA2, GBP2, GBP4, GBP6, GBP7, GCC1, GCNT2, GDF3, GDPD3, GFOD2, GGA3, GGT1, GHRL, GID4, GIGYF1, GIGYF2, GIMAP1, GIMAP6, GIMAP8, GIT2, GLCCI1, GLIPR2, GLTP, GLYCTK, GMFG, GMIP, GNA12, GNAS, GNB4, GNE, GNGT2, GNPTG, GOLGB1, GOLM1, GOPC, GORASP1, GP5, GP9, GPATCH2, GPATCH2L, GPATCH4, GPC1, GPR107, GPR132, GPR146, GPR171, GPR174, GPR18, GPRASP1, GPSM3, GPT, GRAMD1A, GRAMD2B, GRAMD4, GRAP, GRAP2, GRHPR, GRIFIN, GRINA, GRIPAP1, GRK6, GSDMD, GSE1, GSN, GSTA4, GSTK1, GSTM1, GTF2I, GTF2IRD2, GTF3C4, GTPBP2, GUCD1, GYS1, H1-10, H2AC20, H2AC25, H2BC21, H4C16, H6PD, HAAO, HABP4, HACD1, HACL1, HACL2, HAGH, HAGHL, HARBI1, HBP1, HCK, HCST, HDAC4, HDAC5, HDAC7, HDAC8, HDGFL3, HDHD2, HEBP1, HECA, HECTD2, HECTD3, HELZ2, HEMGN, HEMK1, HERC2, HERC3, HES1, HES6, HEXA, HEXD, HEXIM1, HEY1, HGH1, HID1, HINT3, HIPK1, HIVEP2, HIVEP3, HMBOX1, HMG20A, HMGN1, HMGN3, HMGXB3, HPCAL1, HPN, HS1BP3, HS6ST1, HSBP1, HSD11B1, HSD17B10, HSD17B11, HSD17B8, HSD3B7, HSH2D, HSPA1A, HSPA1B, HSPH1, HVCN1, IBA57, ICAM4, ICE2, ID1, IDNK, IDUA, IER2, IER5, IFFO1, IFFO2, IFI27, IFIT1, IFIT2, IFIT3, IFNAR1, IFRD2, IFT172, IFT25, IFT88, IGF2R, IGFLR1, IGSF23, IKBKB, IKBKE, IKBKG, IKZF1, IKZF2, IL10RB, IL16, IL17RA, IL18BP, IL1B, IL20RB, IL21R, IL27RA, IL2RG, IL36R, IL7R, INAFM1, ING4, INPP1, INPP4A, INPP5B, INPP5F, INPP5K, INSR, IP6K1, IPCEF1, IPO4, IQCB1, IQCC, IQCE, IQSEC1, IRF1, IRF2, IRF2BP1, IRF2BP2, IRF2BPL, IRF7, IRF8, IRF9, IRGQ, ISG15, ISG20, ISOC1, ITCH, ITGA6, ITM2A, ITM2B, ITPK1, ITPKB, ITPR2, ITPR3, ITPRIP, ITSN2, IVD, IZUMO4, JADE1, JADE2, JAG2, JAK1, JAKMIP1, JMJD4, JUNB, JUND, KANSL1, KANSL1L, KAT2A, KAT6A, KAT6B, KAT8, KBTBD11, KCNA3, KCNC1, KCNH3, KCNJ8, KCNN4, KCTD1, KCTD12, KCTD2, KCTD7, KDM3B, KDM4B, KDM4C, KDM5B, KDM6B, KDM7A, KEL, KHDRBS3, KHK, KIDINS220, KIF1B, KIF21B, KIF3A, KIF3B, KIF3C, KIF7, KIFC2, KIZ, KLC4, KLF13, KLF16, KLF2, KLF3, KLF4, KLF6, KLF7, KLF9, KLHDC2, KLHL11, KLHL17, KLHL2, KLHL22, KLHL24, KLHL25, KLHL26, KLHL3, KLHL36, KLHL42, KLHL6, KLHL8, KLK8, KMT2A, KMT2C, KMT2D, KMT5B, KNOP1, KRABD3, KRCC1, KREMEN1, L3MBTL3, LACTB2, LAD1, LAMTOR2, LANCL1, LAPTM4B, LATS2, LAX1, LBH, LCMT2, LDB1, LDLR, LDLRAD4, LDLRAP1, LEMD2, LENEP, LENG1, LENG9, LEPROTL1, LETM2, LFNG, LGALS4, LGALS8, LGALS9, LHFPL3, LIG4, LIMD2, LIME1, LIMK1, LIMK2, LIMS1, LIN37, LIPE, LIPT2, LMAN2L, LMBR1L, LMO4, LPAR6, LRATD2, LRCH1, LRCH3, LRP5, LRP6, LRRC1, LRRC14, LRRC20, LRRC23, LRRC24, LRRC28, LRRC42, LRRC61, LRRC71, LRRC8A, LRRC8B, LRRC8C, LRRC8D, LTB, LY6K, LY6S, LY75, LY86, LYRM1, LYRM7, LYSMD4, LYST, LZTS1, MACF1, MACROD1, MADD, MAF1, MAFF, MAFK, MALT1, MAML1, MAML2, MAN1C1, MAN2A2, MAP1LC3A, MAP1LC3B, MAP3K1, MAP3K10, MAP3K3, MAP4K2, MAP4K3, MAP4K4, MAP4K5, MAP7, MAPRE3, MARCKS, MARF1, MARK2, MARK4, MARVELD1, MASP2, MAST3, MAT2A, MAU2, MBD3, MBD5, MBOAT4, MBP, MCCC2, MCEE, MCFD2, MCL1, MCOLN1, MCOLN3, MCRIP1, MCUR1, MDC1, MDM4, MDP1, MECP2, MED12, MED13L, MEF2A, MEF2B, MEF2D, MEIS3, MEN1, MEPCE, MESD, METAP1D, METTL13, METTL16, METTL22, METTL23, METTL27, METTL8, METTL9, MFSD12, MGA, MGAT1, MGAT4A, MGAT5, MGMT, MGRN1, MGST3, MIB2, MICAL3, MICALL1, MIDEAS, MIDN, MIGA1, MIMS2, MINDY1, MINDY2, MINPP1, MIPOL1, MKNK1, MLH3, MLLT10, MLLT6, MLYCD, MMP14, MNDA, MOB3A, MOB3B, MOB3C, MOCS1, MON1A, MON2, MORN3, MOSMO, MPND, MPP1, MPPE1, MR1, MRM1, MRM2, MRM3, MROH1, MRPL30, MRPL38, MRPS18B, MRPS6, MRRF, MRTFA, MS4A1, MSANTD2, MSI2, MSL2, MSMP, MSRA, MSRB2, MTA3, MTHFD1, MTMR12, MTMR3, MTMR4, MVB12B, MX2, MXD4, MYBBP1A, MYC, MYCBP2, MYH10, MYL12B, MYLIP, MYO1D, MYO9B, N4BP2L1, NAA25, NAAA, NABP1, NAGA, NAGLU, NAIF1, NANOS1, NAPSA, NARF, NCK1, NCK2, NCKAP5L, NCLN, NCOA3, NCOA6, NDRG2, NDRG3, NDUFAF4, NEDD9, NEIL1, NEMP2, NENF, NEURL3, NEURL4, NFAM1, NFE2L1, NFE2L2, NFIC, NFKBIA, NFKBID, NFYA, NHLRC3, NIN, NIPA1, NIPAL1, NIPAL3, NLE1, NLK, NLRC3, NLRC5, NMB, NMNAT2, NOC2L, NOD1, NOMO1, NOP10, NOP16, NOP2, NOTCH2, NPB, NPFF, NPRL2, NQO1, NR1D1, NR1D2, NR2C1, NR2C2, NRBP1, NRIP1, NRROS, NSD1, NSD3, NSG2, NSMCE1, NT5C2, NTPCR, NUAK2, NUCB2, NUDT14, NUDT16, NUDT18, NUMA1, NUMB, NXPE2, NXPE3, OAS2, OASL, OGFOD3, OLIG3, OOSP1, OPA3, OPLAH, OPTN, ORAI1, ORAI2, ORM2, ORMDL1, ORMDL3, OS9, OSBPL11, OSBPL7, OSTM1, OTUD1, OTULINL, OVGP1, OXLD1, P2RX7, P2RY10, P4HA1, PABIR1, PACS1, PACS2, PAIP1, PALM3, PAM, PAN3, PANK4, PAPSS1, PAQR7, PARP10, PARP11, PARP14, PARP16, PARP3, PARP4, PARP6, PARP8, PAX5, PBX2, PBXIP1, PCBP3, PCCA, PCED1B, PCGF6, PCMTD1, PCMTD2, PCNX1, PCNX3, PCYOX1, PDCD11, PDCD4, PDE1B, PDE2A, PDE3B, PDE4B, PDE4D, PDE4DIP, PDE5A, PDE6D, PDE7A, PDF, PDIA5, PDLIM5, PDP2, PDRG1, PDZD4, PEAK1, PECAM1, PECR, PELI1, PEMT, PEPD, PER1, PER2, PET117, PEX10, PEX11B, PEX11G, PEX26, PEX3, PEX6, PFDN5, PFKFB2, PFKFB4, PGAM2, PGAM5, PGAP3, PGPEP1L, PHB1, PHC1, PHETA1, PHETA2, PHF1, PHF2, PHF20, PHF20L1, PHF21A, PHF23, PHF3, PHLDB3, PHPT1, PHTF2, PHYHD1, PI4KB, PIAS1, PIGH, PIGP, PIGU, PIGV, PIGW, PIGX, PIK3CD, PIK3R1, PIK3R3, PIK3R5, PIKFYVE, PIM2, PIM3, PINK1, PIP4K2A, PIP5K1A, PIP5K1B, PIP5K1C, PISD, PITPNC1, PITPNM1, PJA1, PJA2, PKD1, PKN1, PKP4, PLA2G4A, PLA2G4B, PLA2G5, PLCB2, PLCB4, PLCG1, PLCL2, PLCXD2, PLD3, PLEKHA6, PLEKHA7, PLEKHG2, PLEKHM1, PLEKHM2, PLEKHN1, PLEKHO2, PLIN2, PLP1, PLPP6, PLXNA3, PMEL, PNPLA7, PNRC1, POGZ, POLD4, POLR1A, POLR1B, POLR1G, POLR3GL, POLR3H, POU2AF1, PPAN, PPARD, PPARGC1B, PPCDC, PPDPF, PPM1F, PPM1H, PPM1K, PPM1L, PPOX, PPP1R10, PPP1R14B, PPP1R15A, PPP1R16B, PPP1R3B, PPP1R3F, PPP1R9B, PPP2R5B, PPP2R5E, PPP3CC, PPP6R2, PPRC1, PPTC7, PRAM1, PRAMEF8, PRDM11, PRDM15, PRDM2, PRDM9, PRICKLE3, PRKACB, PRKCE, PRKCH, PRKCQ, PRKD2, PRKD3, PRKRA, PRMT2, PRMT3, PRPF40B, PRR12, PRRT1, PRSS50, PRSS53, PRTN3, PRXL2B, PRXL2C, PSAP, PSD4, PSKH1, PSME2, PSMG4, PTDSS2, PTGER1, PTGR3, PTK2B, PTPN14, PTPN18, PTPN6, PTPRA, PTTG1IP, PUM1, PUS3, PUS7, PWP2, PWWP2A, PXK, PXMP4, PYGM, PYHIN1, QDPR, QPCT, QPRT, QTRT2, RAB11FIP1, RAB11FIP3, RAB11FIP4, RAB20, RAB2B, RAB32, RAB33B, RAB37, RAB38, RAB3D, RAB40C, RAB4A, RAB5B, RAB5C, RABAC1, RABGAP1L, RACK1, RAD52, RAD9B, RAI1, RALB, RALGAPB, RALGPS1, RAPGEF2, RAPGEF4, RAPGEF6, RARA, RARRES2, RASA2, RASA3, RASAL3, RASGRF2, RASGRP1, RASGRP4, RASSF2, RASSF5, RBBP9, RBL2, RBM5, RBMS1, RCBTB2, RCCD1, RCL1, RCN2, RCOR1, RCOR2, RCOR3, RCSD1, RDH13, RDH14, RELT, RENBP, RETREG3, RETSAT, REXO4, RFFL, RFTN2, RFX2, RFX3, RFX5, RFX7, RGL2, RGP1, RGS11, RGS14, RGS2, RGS3, RHBDD1, RHBDL1, RHD, RHOH, RHOT1, RIC8B, RIGI, RIN3, RINL, RIPOR2, RLN3, RNASEK, RNASEL, RNF111, RNF114, RNF123, RNF13, RNF14, RNF144A, RNF145, RNF157, RNF166, RNF167, RNF169, RNF31, RNF38, RORC, RPL10, RPL12, RPL13, RPL14, RPL15, RPL18, RPL18A, RPL22L1, RPL23, RPL30, RPL31, RPL32, RPL34, RPL35A, RPL36A, RPL37, RPL38, RPL39, RPL6, RPL7, RPL8, RPLP0, RPLP2, RPP38, RPRD2, RPS10, RPS11, RPS14, RPS15, RPS15A, RPS16, RPS19, RPS20, RPS21, RPS24, RPS25, RPS26, RPS27, RPS3, RPS4X, RPS5, RPS6KA1, RPS7, RPS8, RPS9, RRAD, RRAGD, RRAS, RRAS2, RRP15, RRP9, RSBN1, RSRP1, RTCB, RTL6, RTN4RL1, RTP4, RUNDC3B, RUNX1, RUSC1, RWDD3, RXRB, S100PBP, S1PR1, SAG, SAMD9L, SAP25, SARAF, SASH3, SAT1, SAYSD1, SBF1, SBK1, SCAI, SCAMP1, SCAPER, SCARB2, SCD, SCP2, SCRN2, SDCCAG8, SDSL, SEC11A, SEC22C, SECISBP2L, SELENBP1, SELENON, SELENOO, SELENOW, SELPLG, SEMA4A, SEMA4B, SEMA4F, SENP7, SERF1A, SERF2, SERINC4, SERINC5, SERPINI1, SERTAD1, SERTAD2, SESN3, SETD1B, SETD7, SETX, SEZ6L2, SFI1, SFN, SFT2D2, SFXN2, SFXN3, SGK1, SGMS1, SGSH, SH2B1, SH2B3, SH2D3C, SH3BGRL2, SH3BP5, SH3KBP1, SH3TC2, SHF, SHISA5, SHPK, SIAH1, SIDT1, SIK1, SIKE1, SIL1, SIPA1L1, SIPA1L3, SIRT5, SIT1, SKAP1, SKAP2, SKI, SLC11A2, SLC12A9, SLC14A1, SLC16A10, SLC17A9, SLC22A17, SLC25A21, SLC25A23, SLC25A25, SLC25A27, SLC25A45, SLC26A1, SLC26A11, SLC26A6, SLC27A1, SLC27A4, SLC27A6, SLC28A2, SLC29A3, SLC2A9, SLC35A5, SLC35D2, SLC35D4, SLC35F6, SLC36A1, SLC37A1, SLC37A3, SLC38A9, SLC39A11, SLC39A3, SLC40A1, SLC41A1, SLC43A1, SLC43A2, SLC44A1, SLC44A2, SLC45A4, SLC46A3, SLC50A1, SLC66A2, SLC9A8, SMAD4, SMAD5, SMAD7, SMAP2, SMARCA2, SMC4, SMCR8, SMG1, SMIM11, SMIM12, SMIM13, SMIM14, SMIM19, SMIM5, SMIM8, SMO, SMOX, SMPD1, SMPDL3A, SMURF1, SMURF2, SMYD3, SMYD5, SNAI1, SNAP47, SNAPC4, SNRK, SNTB1, SNX29, SNX30, SNX33, SNX9, SOCS1, SOCS5, SORL1, SOS1, SOX13, SP100, SP110, SP4, SPART, SPATA1, SPATA13, SPATA6, SPECC1L, SPEN, SPHK1, SPHK2, SPI1, SPICE1, SPIRE1, SPNS2, SPRED1, SPRYD4, SPTBN1, SREBF2, SRGN, SRM, SRPK2, SRSF12, SSH2, ST3GAL1, ST3GAL3, ST3GAL5, ST8SIA6, STAMBPL1, STARD3, STAT2, STAT6, STIM1, STK10, STK17B, STK25, STK38, STK4, STOML1, STX16, STX1A, STX4, STX7, STXBP1, SUFU, SUGP2, SUN2, SUOX, SUSD1, SUSD2, SV2A, SYNJ2, SYNJ2BP, SYNRG, SYTL1, TADA2B, TAF1C, TAF4B, TAF7, TAGAP, TAGLN, TAL1, TAMALIN, TANC1, TANK, TAOK2, TAOK3, TAPBPL, TAPT1, TASOR, TASOR2, TBC1D10C, TBC1D14, TBC1D17, TBC1D19, TBC1D20, TBC1D22B, TBC1D2B, TBC1D8, TBC1D8B, TBC1D9B, TBCA, TBCEL, TBL1X, TBX6, TBXA2R, TCAIM, TCEAL8, TCEANC2, TCF12, TCF20, TCN2, TCOF1, TCP11L2, TCTA, TCTN1, TDRKH, TEC, TECPR1, TEF, TENT5A, TENT5C, TERF2, TESC, TESK1, TESPA1, TET3, TEX261, TFAP4, TFCP2, TFR2, TGFBR1, TGFBR2, TGIF2, TGOLN2, THADA, THAP11, THAP3, THEM6, THEMIS, THTPA, THUMPD2, THY1, TIMM10, TIMM21, TIPARP, TIPE1, TIPE2, TK2, TLR1, TLR6, TM6SF1, TM7SF2, TMA16, TMC6, TMC8, TMCC1, TMEM106C, TMEM120B, TMEM127, TMEM129, TMEM167B, TMEM176A, TMEM18, TMEM185B, TMEM186, TMEM191C, TMEM216, TMEM229B, TMEM230, TMEM260, TMEM38B, TMEM40, TMEM41A, TMEM42, TMEM50A, TMEM59, TMEM60, TMEM63A, TMEM63B, TMEM64, TMEM69, TMEM71, TMEM80, TMEM9, TMEM9B, TMOD4, TNFAIP3, TNFRSF13B, TNFRSF14, TNFRSF18, TNFRSF1A, TNFRSF25, TNFSF10, TNFSF8, TNIK, TNK1, TNK2, TNNT3, TNRC18, TNRC6B, TNRC6C, TNS1, TOB1, TOB2, TOM1L1, TOM1L2, TOR4A, TP53, TPCN1, TPP1, TPRA1, TPRG1L, TPST2, TPT1, TRAF3IP3, TRAF5, TRAPPC12, TRAPPC6A, TREML1, TRERF1, TRIM11, TRIM14, TRIM21, TRIM26, TRIM3, TRIM32, TRIM33, TRIM44, TRIM62, TRIM65, TRIM8, TRIP6, TRMT1, TRMT61A, TRNP1, TRPC4AP, TRPM4, TSACC, TSEN2, TSLIG3C, TSNAX, TSPAN13, TSPAN14, TSPAN3, TSPAN5, TSPAN8, TSPO, TSPO2, TSPYL1, TSPYL2, TSPYL4, TSR1, TTBK2, TTC13, TTC17, TTC27, TTC38, TTF1, TTYH3, TUBA1A, TUBA4A, TUBB2A, TUBB2B, TUBB6, TUG1, TUSC1, TUSC3, TUT1, TUT7, TWF2, TWNK, TXK, TXN2, TXNDC15, TYROBP, UBA7, UBAC2, UBALD1, UBASH3B, UBC, UBE2D1, UBE2H, UBE2R2, UBE2W, UBE3D, UBL4A, UBOX5, UBTD1, UBXN11, UBXN6, UCKL1, UGCG, ULK2, ULK3, UNC5CL, UQCC5, URB1, UROS, USE1, USP11, USP12, USP18, USP2, USP20, USP21, USP24, USP32, USP35, USP48, USPL1, UST, UTP20, UTP25, UTRN, UVRAG, UVSSA, VAMP1, VAMP5, VANGL2, VAPB, VAV3, VCPIP1, VEZF1, VGLL4, VIPR1, VKORC1, VMAC, VOPP1, VPREB3, VPS13D, VPS26C, VPS37B, VRK3, VWA5A, WASHC3, WBP1, WBP1L, WDFY2, WDR13, WDR20, WDR4, WDR41, WDR45, WDR46, WDR6, WDR73, WDR74, WDR81, WDR89, WDTC1, WFIKKN1, WHAMM, WHRN, WIPI1, WIZ, WLS, WSCD2, XAF1, XPA, XPC, XYLT2, YEATS2, YJU2B, YPEL3, YPEL5, ZBP1, ZBTB12, ZBTB18, ZBTB2, ZBTB21, ZBTB24, ZBTB33, ZBTB38, ZBTB40, ZBTB9, ZC3H6, ZC3HAV1, ZC4H2, ZCCHC12, ZCCHC7, ZDHHC1, ZDHHC14, ZDHHC15, ZDHHC17, ZDHHC20, ZDHHC24, ZDHHC9, ZEB1, ZER1, ZFAND3, ZFHX2, ZFP1, ZFP3, ZFP30, ZFP36, ZFP36L1, ZFP36L2, ZFTRAF1, ZFYVE1, ZFYVE27, ZGPAT, ZHX2, ZHX3, ZKSCAN3, ZKSCAN7, ZKSCAN8, ZMAT1, ZMYM2, ZMYM6, ZMYND11, ZMYND8, ZNF148, ZNF260, ZNF276, ZNF292, ZNF394, ZNF512B, ZNF638, ZNFX1, ZNRF2, ZNRF3, ZSCAN10, ZSCAN18, ZSCAN2, ZSCAN20, ZSCAN26, ZSCAN29, ZSWIM6, ZSWIM8, ZXDC, ZYG11B

Column: pone.0272017.s004.xlsx-Day5_-0_7_Bottom-TFR2
Caption: them. A full list of genes for each path is provided in S3 and **S4**  Tables of genes in each path of the Adrb2-/- SMARTS model.(XLSX)  Click here for additional data file
Genes (134): ABHD15, ACSL1, ADPGK, AFAP1, ALDH1B1, APEX1, APOE, ATAD3A, ATIC, ATP23, BDH1, BLK, BST2, CARD9, CARNS1, CD79A, CEP57L1, CHCHD10, CLU, CTSH, CXCR4, DPH5, EEF1B2, EMID1, EPDR1, ETV3, EXOG, EXOSC5, FCER1G, FPGS, GNGT2, GPATCH4, GPC1, GPR146, GSN, HEBP1, HMGN1, IFRD2, IFT25, IL1B, IPO4, IRF8, KAT2A, KCNH3, KEL, KLF9, KLHL11, LDLR, LRRC28, LRRC42, LRRC8D, LY6S, LY86, MACROD1, MAFF, MARCKS, METAP1D, METTL13, MGST3, MMP14, MPP1, MRPS18B, MSRB2, MTHFD1, MYBBP1A, MYC, MYH10, NFE2L2, NLE1, NOP16, NOP2, NPB, NR1D1, OAS2, OOSP1, PDE5A, PDIA5, PEMT, PFKFB4, PHB1, PHPT1, POLR1B, POU2AF1, PPAN, PPP1R14B, PPRC1, PRPF40B, PUS7, PWP2, PYGM, QTRT2, RAB20, RCL1, RGS11, RHD, RPP38, RRP15, RRP9, SDSL, SERF1A, SESN3, SHF, SLC25A21, SLC26A1, SLC43A2, SLC66A2, SMIM5, SMYD5, SPECC1L, SPHK1, SPIRE1, SPRED1, SRM, ST3GAL5, TAL1, TANK, TFAP4, TIMM10, TMEM176A, TMEM9, TRIM32, TRMT1, TRMT61A, TRNP1, TSEN2, TSPAN3, TSPAN8, TUBB2A, TUBB2B, TYROBP, UBE3D, VPREB3, WDR46, ZDHHC14

Column: pone.0272017.s004.xlsx-Day5_-0_7_Center-PGLYRP2
Caption: them. A full list of genes for each path is provided in S3 and **S4**  Tables of genes in each path of the Adrb2-/- SMARTS model.(XLSX)  Click here for additional data file
Genes (1207): AAGAB, AAMDC, ABCA7, ABCB6, ABCC5, ABHD11, ABHD8, ABI3, ABL1, ABTB2, ABTB3, ACAD10, ACAD11, ACADSB, ACAT1, ACOT2, ACP5, ACP6, ACRBP, ACSS2, ACTN2, ACYP1, ADD1, ADGRA3, ADGRB2, ADGRL1, ADI1, ADSS1, AEN, AFF3, AFF4, AGRN, AHDC1, AIG1, AKAP11, AKAP12, AKAP8L, AKT1S1, AKT3, ALDH3B1, ALDH4A1, ALDH6A1, ALG1, ALG2, ALKBH1, ALKBH7, AMPD3, ANAPC16, ANGPTL6, ANKRD13B, ANKRD13D, ANKRD55, ANPEP, AOC2, ARAP2, ARC, ARF3, ARF4, ARFGAP1, ARFRP1, ARHGAP15, ARHGAP23, ARHGAP35, ARHGEF1, ARHGEF11, ARID1A, ARID2, ARL10, ARL13B, ARL2, ARL5C, ARMC6, ARSA, ASB13, ASCC1, ASH1L, ATF7, ATG14, ATG9A, ATP8A1, ATP9A, ATRN, ATXN10, ATXN2, ATXN7L3B, AUH, B3GALNT2, BACE1, BAG3, BAHD1, BAMBI, BANK1, BANP, BAZ2B, BBC3, BBS2, BBS9, BCKDHB, BCL7A, BCL7B, BCL9L, BCOR, BCORL1, BICRA, BIRC6, BLNK, BLOC1S5, BMF, BOLL, BPGM, BPTF, BRAT1, BRD1, BRI3BP, BRPF3, BRWD1, BTBD2, BTBD6, C12orf57, C1GALT1, CACFD1, CACNB1, CAMKK1, CAMSAP1, CAMSAP2, CAMTA1, CANT1, CARD6, CASD1, CASTOR2, CBARP, CBL, CBX2, CCDC117, CCDC137, CCDC88A, CCDC90B, CCL22, CCM2, CCNJL, CCPG1, CD163, CD180, CD247, CD2AP, CD320, CD36, CD3G, CD40LG, CD55, CD72, CD79B, CD8A, CD8B, CD9, CD96, CDC42SE2, CDH24, CDK19, CDK20, CDO1, CDON, CDR2L, CELSR1, CEP131, CEP164, CEP19, CEP68, CEP95, CEP97, CERK, CERS6, CFLAR, CHCHD7, CHD6, CHMP3, CHORDC1, CHRNB1, CHRNB2, CHTF8, CHURC1, CIC, CKB, CLCN2, CLIP1, CLIP2, CLUH, CLYBL, CNNM2, CNNM3, CNP, CNST, COA5, COA6, COASY, COL11A2, COL20A1, COL23A1, COLGALT1, COLQ, COMMD9, COX14, COX7A2L, CPM, CPQ, CRACR2A, CREB3L2, CREBL2, CREBZF, CRK, CRTC1, CRTC3, CRY2, CRYL1, CSF2RA, CSNK1E, CSNK1G2, CSRNP2, CST3, CSTF2T, CTDSP2, CTNNBL1, CTNS, CTSG, CTTN, CTU1, CUL7, CXCR5, CYB561D1, CYB5A, CYB5R5, CYBB, CYP2S1, CYTH1, D2HGDH, DAND5, DAP, DBP, DCAF11, DCAF4, DCAF6, DCUN1D2, DDX17, DDX60, DEDD2, DEGS2, DENND1A, DET1, DEXI, DGCR6, DGKA, DGKD, DIDO1, DMAC1, DMXL1, DNAH8, DNAJA3, DNAJB1, DNAJB14, DNAJB2, DNAJB5, DNAJC16, DNAJC27, DNAJC28, DNASE1, DOK3, DOP1A, DPH1, DSTYK, DTNB, DTWD1, DUSP28, DUSP6, DVL2, DYRK1A, DYRK2, EAF2, EARS2, EDC3, EEF1A1, EEF1G, EEF2K, EEIG1, EGLN2, EGR1, EGR2, EHD1, EHHADH, EID2, EID2B, EIF1B, EIF3M, EIF4A2, EIPR1, ELF1, ELK4, ELMOD3, EMC10, EMC9, EMILIN1, ENC1, ENDOV, ENO3, ENSA, ENTREP3, EPB41, EPC1, EPS15L1, ERCC8, ERF, ERP27, ETNK1, ETS2, EVI5L, F13A1, FAHD1, FAM120B, FAM168A, FAM174A, FAM174B, FAM219B, FAM220A, FAM222A, FAM3A, FAM53B, FAM78A, FAS, FASTKD5, FBF1, FBXO10, FBXO17, FBXO46, FBXO9, FCGRT, FCMR, FCSK, FDX2, FEM1A, FGFRL1, FHIT, FITM2, FKBP11, FLCN, FLT3, FMO5, FOCAD, FOXK1, FOXN3, FOXO1, FOXO3, FOXP1, FRAT2, FRMD6, FRMD8, FRY, FTO, FUBP1, FUNDC1, FYB1, FYTTD1, G0S2, GAA, GALNT11, GALNT2, GALNT6, GATB, GATD1, GBP2, GBP4, GBP6, GDF3, GDPD3, GFOD2, GGA3, GGT1, GID4, GIGYF2, GIT2, GLTP, GLYCTK, GNA12, GNAS, GNB4, GNE, GORASP1, GP5, GP9, GPRASP1, GPSM3, GPT, GRAMD1A, GRAMD4, GRAP2, GRHPR, GRIFIN, GRK6, GSTA4, GSTK1, GSTM1, GTF2I, GTF2IRD2, GTF3C4, GUCD1, GYS1, H1-10, H2BC21, H4C16, HACD1, HACL1, HACL2, HAGH, HARBI1, HCK, HDAC4, HDAC5, HDAC8, HECTD2, HEMGN, HEMK1, HERC2, HES1, HES6, HEXA, HEXD, HEXIM1, HEY1, HGH1, HIVEP3, HMBOX1, HMG20A, HMGN3, HMGXB3, HPCAL1, HPN, HS1BP3, HS6ST1, HSBP1, HSD17B10, HSD17B11, HSD17B8, HSD3B7, HSPH1, HVCN1, ICAM4, ICE2, IDNK, IDUA, IFIT2, IFT172, IFT88, IGFLR1, IGSF23, IKBKB, IKBKE, IKZF1, IKZF2, IL16, IL36R, INPP5B, INPP5F, INPP5K, INSR, IP6K1, IPCEF1, IQCB1, IQCC, IRF2BP1, IRGQ, ISG20, ISOC1, ITGA6, ITM2A, ITPKB, ITPR2, ITPRIP, IVD, IZUMO4, JADE1, JADE2, JAG2, JAKMIP1, JMJD4, KANSL1, KANSL1L, KAT6A, KAT6B, KAT8, KCNA3, KCNC1, KCNN4, KCTD1, KCTD12, KCTD7, KDM4B, KDM5B, KHDRBS3, KHK, KIF3A, KIF3C, KIF7, KLF13, KLF16, KLF4, KLHDC2, KLHL22, KLHL3, KLHL42, KLHL8, KLK8, KMT2A, KMT2C, KMT5B, KNOP1, KRABD3, KRCC1, KREMEN1, LAD1, LAMTOR2, LANCL1, LAPTM4B, LBH, LCMT2, LDB1, LDLRAP1, LENG1, LEPROTL1, LETM2, LGALS9, LHFPL3, LIG4, LIMD2, LIMK1, LIPE, LIPT2, LMAN2L, LMO4, LPAR6, LRATD2, LRP5, LRP6, LRRC1, LRRC14, LRRC20, LRRC23, LRRC24, LRRC71, LRRC8A, LRRC8B, LY6K, LY75, LYRM7, LZTS1, MAF1, MAN2A2, MAP3K1, MAP3K10, MAP3K3, MAP4K2, MAP4K4, MAP4K5, MAP7, MARF1, MARK2, MAT2A, MBD3, MBP, MCCC2, MCEE, MCFD2, MCOLN1, MCOLN3, MCRIP1, MCUR1, MDC1, MDM4, MED12, MEN1, MEPCE, MESD, METTL16, METTL22, METTL8, METTL9, MFSD12, MGA, MGAT4A, MGAT5, MGMT, MGRN1, MIB2, MICAL3, MICALL1, MIDN, MIGA1, MINPP1, MIPOL1, MLH3, MOB3A, MOB3B, MOCS1, MON1A, MON2, MRM1, MRM2, MRM3, MRPL30, MRPL38, MRPS6, MRRF, MRTFA, MS4A1, MSL2, MSMP, MSRA, MTMR4, MVB12B, MYCBP2, MYL12B, MYO1D, NAA25, NAAA, NAGLU, NAIF1, NAPSA, NCK1, NCKAP5L, NCOA3, NCOA6, NDRG2, NDRG3, NDUFAF4, NENF, NEURL4, NFAM1, NFE2L1, NFYA, NIPA1, NIPAL1, NLK, NOC2L, NOMO1, NOP10, NPFF, NQO1, NR2C1, NRIP1, NRROS, NSMCE1, NT5C2, NTPCR, NUAK2, NUCB2, NUDT14, NUDT16, NUMA1, NUMB, NXPE2, OGFOD3, OLIG3, OPA3, OPTN, ORAI2, ORMDL1, ORMDL3, OSBPL11, OTULINL, OVGP1, P2RX7, P4HA1, PABIR1, PACS2, PAIP1, PALM3, PAM, PAN3, PANK4, PAPSS1, PAQR7, PARP10, PARP11, PARP3, PARP6, PBX2, PCBP3, PCCA, PCED1B, PCGF6, PCNX1, PCYOX1, PDCD11, PDCD4, PDE3B, PDF, PDP2, PDRG1, PDZD4, PECAM1, PECR, PEPD, PER2, PET117, PEX10, PEX11B, PEX26, PEX6, PFDN5, PGAM5, PGAP3, PGPEP1L, PHC1, PHETA2, PHF2, PHF20, PHF23, PHF3, PHTF2, PIGP, PIGU, PIGV, PIGW, PIGX, PIK3R3, PIM2, PIP4K2A, PIP5K1A, PIP5K1B, PIP5K1C, PISD, PJA1, PJA2, PKD1, PKP4, PLA2G4A, PLCB2, PLCB4, PLCG1, PLCL2, PLEKHA6, PLEKHA7, PLEKHG2, PLEKHN1, PLIN2, PLP1, PLXNA3, PMEL, POGZ, POLD4, POLR1A, POLR1G, POLR3GL, POLR3H, PPARGC1B, PPDPF, PPM1F, PPM1H, PPM1K, PPM1L, PPP1R10, PPP1R3B, PPP1R3F, PPP2R5E, PPTC7, PRAM1, PRAMEF8, PRDM15, PRDM9, PRICKLE3, PRKACB, PRKCE, PRKCH, PRKD2, PRKD3, PRMT2, PRMT3, PRR12, PRRT1, PRSS50, PRSS53, PRTN3, PRXL2B, PSAP, PSD4, PSMG4, PTDSS2, PTPN14, PTPN6, PTPRA, PTTG1IP, PUM1, PUS3, PWWP2A, QDPR, QPCT, RAB11FIP3, RAB32, RAB38, RAB40C, RAB5B, RABAC1, RACK1, RAD52, RAD9B, RAI1, RALB, RALGPS1, RAPGEF4, RASA2, RASAL3, RASGRF2, RASGRP1, RASGRP4, RASSF2, RASSF5, RBBP9, RBM5, RCBTB2, RCCD1, RCN2, RCOR1, RCOR2, RCSD1, RDH13, RDH14, RELT, RENBP, RETREG3, RETSAT, REXO4, RFTN2, RFX2, RFX7, RGP1, RGS14, RHOH, RIC8B, RIGI, RNF114, RNF14, RNF145, RNF157, RNF167, RNF31, RNF38, RORC, RPL10, RPL12, RPL13, RPL14, RPL15, RPL18, RPL18A, RPL22L1, RPL23, RPL30, RPL31, RPL32, RPL34, RPL35A, RPL36A, RPL37, RPL38, RPL39, RPL6, RPL7, RPL8, RPLP0, RPLP2, RPRD2, RPS10, RPS11, RPS14, RPS15, RPS15A, RPS16, RPS19, RPS20, RPS21, RPS24, RPS25, RPS26, RPS27, RPS3, RPS4X, RPS5, RPS7, RPS8, RPS9, RRAGD, RRAS2, RTCB, RTL6, RTP4, RUNX1, RXRB, S100PBP, S1PR1, SAG, SARAF, SASH3, SAYSD1, SBK1, SCAMP1, SCARB2, SCD, SCP2, SCRN2, SEC11A, SEC22C, SELENBP1, SELENOW, SEMA4B, SERF2, SERINC4, SERTAD1, SETD1B, SETD7, SETX, SEZ6L2, SFT2D2, SFXN2, SGMS1, SH3BGRL2, SH3BP5, SH3KBP1, SH3TC2, SHISA5, SIAH1, SIK1, SIL1, SIPA1L1, SIRT5, SKAP1, SKAP2, SLC11A2, SLC14A1, SLC16A10, SLC17A9, SLC22A17, SLC25A23, SLC25A27, SLC26A6, SLC27A1, SLC27A6, SLC28A2, SLC29A3, SLC2A9, SLC35A5, SLC35D4, SLC39A11, SLC39A3, SLC43A1, SLC44A1, SLC44A2, SLC45A4, SMAD5, SMARCA2, SMC4, SMCR8, SMG1, SMIM11, SMIM12, SMIM13, SMIM8, SMO, SMURF1, SMYD3, SNAI1, SNAP47, SNAPC4, SNRK, SNX29, SNX30, SNX9, SOCS5, SOS1, SOX13, SPART, SPATA6, SPEN, SPHK2, SPI1, SPICE1, SPNS2, SPRYD4, SPTBN1, SREBF2, SRPK2, SRSF12, ST3GAL1, ST3GAL3, ST8SIA6, STAMBPL1, STARD3, STAT6, STK4, STOML1, STX16, STX1A, STX7, STXBP1, SUFU, SUGP2, SUOX, SUSD1, SV2A, SYNJ2, SYNRG, TADA2B, TAF1C, TAF4B, TANC1, TAPBPL, TAPT1, TASOR2, TBC1D14, TBC1D19, TBC1D2B, TBC1D8, TBCA, TBCEL, TBL1X, TBXA2R, TCEAL8, TCEANC2, TCF12, TCF20, TCOF1, TCTA, TCTN1, TDRKH, TEC, TECPR1, TENT5C, TERF2, TESK1, TET3, TEX261, TFCP2, TGFBR2, THADA, THAP11, THEM6, THUMPD2, TIMM21, TK2, TLR1, TLR6, TM7SF2, TMA16, TMC6, TMC8, TMCC1, TMEM106C, TMEM120B, TMEM129, TMEM18, TMEM185B, TMEM186, TMEM216, TMEM229B, TMEM230, TMEM260, TMEM40, TMEM41A, TMEM42, TMEM50A, TMEM59, TMEM60, TMEM63B, TMEM64, TMEM69, TMEM80, TNFRSF13B, TNFRSF14, TNFRSF1A, TNIK, TNK1, TNRC6C, TNS1, TOM1L1, TOM1L2, TP53, TPCN1, TPRA1, TPRG1L, TPT1, TRAF5, TRAPPC12, TRAPPC6A, TREML1, TRERF1, TRIM21, TRIM26, TRIM33, TRIM44, TRIM65, TRIM8, TRIP6, TRPC4AP, TSACC, TSNAX, TSPAN13, TSPAN14, TSPO2, TSPYL2, TSR1, TTC13, TTC27, TTF1, TUBA1A, TUBA4A, TUBB6, TUSC1, TUSC3, TUT1, TWF2, TWNK, TXK, TXN2, TXNDC15, UBA7, UBAC2, UBE2H, UBE2R2, UBL4A, UBTD1, UBXN6, UNC5CL, UQCC5, URB1, UROS, USE1, USP11, USP12, USP21, USP24, USPL1, UTP20, UTP25, UVRAG, UVSSA, VAMP5, VANGL2, VCPIP1, VIPR1, VKORC1, VMAC, VPS13D, VRK3, VWA5A, WASHC3, WDFY2, WDR20, WDR4, WDR41, WDR6, WDR73, WDR74, WDR89, WFIKKN1, WHRN, WIPI1, WIZ, WSCD2, XPC, XYLT2, YEATS2, YJU2B, ZBP1, ZBTB12, ZBTB18, ZBTB38, ZBTB40, ZBTB9, ZC4H2, ZCCHC12, ZCCHC7, ZDHHC1, ZDHHC24, ZDHHC9, ZEB1, ZER1, ZFAND3, ZFP1, ZFP30, ZFYVE1, ZFYVE27, ZGPAT, ZHX2, ZHX3, ZKSCAN7, ZKSCAN8, ZMAT1, ZMYM2, ZMYM6, ZMYND11, ZNF260, ZNF292, ZNF512B, ZNRF3, ZSCAN10, ZSCAN18, ZSCAN2, ZSCAN20, ZSCAN26, ZXDC, ZYG11B
